Paper: PMC12103986
Source: Rummagene, which extracts columns of genes from supplementary tables. Genes are given as human symbols even where the study used another organism, and not in the table's order.

Column: v1.xml-Table_1-Gene_or_Loci
Genes (37): CYP1A1, CYP1A2, CYP2A6, CYP2B6, CYP2C19, CYP2C8, CYP2C9, CYP2D6, CYP2E1, CYP3A4, CYP3A5, CYP4F2, DPYD, GSTM1, GSTP1, GSTT1, HLA-A, HLA-B, HLA-C, HLA-DPA1, HLA-DPB1, HLA-DQA1, HLA-DQB1, HLA-DRB1, HLA-DRB3, HLA-DRB4, HLA-DRB5, NAT1, NAT2, NUDT15, SLC15A2, SLCO2B1, TPMT, UGT1A1, UGT2B15, UGT2B17, UGT2B7
